Paper: PMC7425553
Gene lists read by software from the paper's tables and supplementary files (Rummagene). Names were converted to human gene symbols, whatever the organism studied; row order is not kept.

Column: main.nxml--Core_1
Caption: SARS-CoV-2 microsatellites are extracted with FMSD [49] (fast microsatellite discovery method) and reported in **Table 3**  Microsatellites of SARS-CoV-2TGTAATCGAGTGTGCCAACTGAAG
Genes (5): AGT TBX1 ATM GLYAT MPG

Column: main.nxml--Core_2
Caption: SARS-CoV-2 microsatellites are extracted with FMSD [49] (fast microsatellite discovery method) and reported in **Table 3**  Microsatellites of SARS-CoV-2TGTAATCGAGTGTGCCAACTGAAG
Genes (6): TGM2 MPG GGT1 TSHZ1 SERPINA1 CGA
